Source: Rummagene, which extracts columns of genes from supplementary tables. Genes are given as human symbols even where the study used another organism, and not in the table's order.

Genes (218): MIX23 CFL1 NIT1 RAP1B MTIF3 RPL15 RAB11FIP1 S100A4 WLS EMC7 ABHD11 NUTF2 ANP32E TBC1D10A HSPA8 MTX2 ACOT2 DHCR24 COL2A1 VCPIP1 TMEM106B DCD SERINC3 RNF213 NOL3 HMGA1 HNRNPK H1-5 MOB4 H1-2 PSME2 NADK2 SUB1 S100A10 TXNDC12 PCBP2 ABRACL PKM PGAM1 MTPN RAB12 SQLE HSP90B1 CBX3 MANF SLC38A2 RPL23A LAPTM4A STIP1 ERGIC3 GNE RPS24 BMP2K MAP1LC3B RCN1 CEP131 APOB EPN2 CKB MRPS5 C1orf198 H2BC15 RANBP1 ARMC9 MEA1 AK4 DCPS H1-4 GPI EDF1 CAVIN1 HSBP1 S100A9 CAV2 P4HA1 RHOT2 H4C1 MT2A NXF1 EHD2 UBE2G1 ERO1A ANP32A SRSF11 ERH IFIT5 PEA15 LRCH3 LDHA HMGN1 NDUFAB1 DHX30 CANX WASHC2C MRPS30 H1-0 H1-1 ACSL1 PSMG2 AHNAK LAGE3 SLC2A1 CSNK2A2 CARHSP1 LYAR CD9 OSBPL1A NACA GAPDH P4HB BSG HNRNPC SHCBP1 PPM1B FAM177A1 VPS33A ARPC3 MAP2K1 ACVR1 TMED2 CRIM1 UBAP1 ETF1 NDRG1 SUPT4H1 PPP1R14B BCAP31 CCNK PLAUR SMS PLOD2 IGFBP3 RPLP2 CAPNS1 MARCKS DKK3 SET CD151 ECSIT NEK7 AAAS CAV1 NDUFA2 WASHC3 GSTK1 USP11 RPL24 TXN S100A6 LGALS1 NAPRT UBL5 SLC39A7 RPS19 ANP32B MAGED1 DOCK11 DHX36 HLA-A LGMN ENO1 S100A11 RPLP0 CAMK1 TPI1 RAP1A ANXA1 CHTOP TRMT1 CALM1 TBPL1 DCAF7 SERPINH1 ARL6IP5 MT-ND4 ANXA5 NME1-NME2 CD63 NHLRC2 H2AC6 PGM1 FAU GLG1 PGK1 SLC16A3 PPIH CBL SYPL1 HSPA5 ATOX1 MX1 DCBLD2 TK1 PIGG AARS2 UBE2V1 FABP3 MIF TARS2 ENO2 MAD1L1 LBH RPS15 CDC42EP5 RMDN3 COL12A1 USP39 FAM107B GORASP1 CALR EIF5A HSPB1 ALDOA COL1A1 KLC4 ITGA11 EIF1 RPS2
Column: 12953_2019_151_MOESM1_ESM.docx-0-Gene
Caption: rates of hPDLCs. During the first 6 h, the proliferation rates of hPDLCs in **1**  Table S1. List of 220 differentially expressed proteins in hypoxia-treated hPDLCs with Uniprot accession, gene symbol, protein description, expression fold change and P value. Figure S1. Direct cell counting of hPDLCs number after hypoxic treatment (n = 3). Data are represented as mean ± SEM,; *P < 0.05, **P < 0.01 by two-tailed Student’s t test. (DOCX 110 kb)

Paper: PMC6717648
